Paper: PMC5553447
Gene lists read by software from the paper's tables and supplementary files (Rummagene). Names were converted to human gene symbols, whatever the organism studied; row order is not kept.

Column: v1.xml-Table_1-mAb
Genes (7): CCR5, CCR6, CCR7, CD4, CD69, CXCR3, FAS
